Source: Rummagene, which extracts columns of genes from supplementary tables. Genes are given as human symbols even where the study used another organism, and not in the table's order.

Genes (6): CD44, EGFR, FOLH1, GNRH1, IL4R, SLC4A11
Column: biomedicines-09-00986.nxml--Antigen
Caption: binding, internalization and cytotoxicity on PC cells representing different advanced stages of the disease (**Table 1**)  Preclinical studies with targeted toxins against prostate cancerCD44CDPD1EGFRFGFHer2IL13RIL4RLHRHp185 erbB-2PSMATf

Paper: PMC8391386
